Paper: PMC4127157
Gene lists read by software from the paper's tables and supplementary files (Rummagene). Names were converted to human gene symbols, whatever the organism studied; row order is not kept.

Column: v1.xml-Table_III-Gene
Genes (7): CNTN5, EPHB1, FAT3, OPCML, SIRT6, SOX5, THSD4
